Paper: PMC13087138
Source: Rummagene, which extracts columns of genes from supplementary tables. Genes are given as human symbols even where the study used another organism, and not in the table's order.

Column: 41467_2026_70222_MOESM6_ESM.xlsx-Table_S4-Unnamed_10
Genes (107): SPPL2B, OR2W3, STXBP5L, NRXN3, FAT4, AP4E1, COL4A2, PDCD6IP, RBPMS2, OR52M1, PLAG1, FRYL, LRBA, ETNPPL, GRIP1, FBLN7, STX8, NLGN2, KSR2, DDC, GRIK2, TPPP, ZDHHC11, COL25A1, RHOB, SCTR, LMNB2, LRIT3, TLL2, NEMP1, OAZ1, ZFP62, SNCAIP, EEF1AKMT3, ENPP7, TSFM, SLC16A9, MAD1L1, LRP1, FAM107B, TUSC3, FSTL4, CCDC6, GFPT2, CACNA2D3, CEP72, SLC9A3, EBF3, PTPRZ1, FOXP1, LRP2BP, ZFHX3, SHANK2, ZC3H8, ATP1A4, ANKRD11, TMA16, AGAP2, HNRNPH1, ATP23, NAB2, TLE5, ALK, TSPAN12, SLC37A1, MAPK9, SVEP1, FAM110B, FRAS1, PRSS12, RUFY1, SDHA, MRNIP, ZBTB39, SH2B3, SLC12A7, COL5A1, SEC14L1, FBN3, CFI, AGTPBP1, ANXA3, LRTM1, AP1M1, LRRTM4, ADD2, ZDHHC11B, SEMA3A, METTL16, A4GALT, CAMK1D, CTXN3, SCNN1B, ATXN10, OCIAD1, KCNIP3, HADH, DCTN2, RAD52, SULF2, HPCAL1, CMIP, SH3GL2, ARHGEF25, AVIL, TLE6, CLIP4
